Paper: PMC11431170
Source: Rummagene, which extracts columns of genes from supplementary tables. Genes are given as human symbols even where the study used another organism, and not in the table's order.

Column: genes-15-01117.nxml-Table_1-Gene_Symbol
Genes (18): ACTR2, PHACTR2, BEGAIN, SFN, SP1, GDNF, TUBG1, ACTR3, NFYC, ACTR3B, ACTR6, FGF3, NEDD1, FGF1, KRAS, DDB1, NCAM1, ACTR8

Column: genes-15-01117.nxml-Table_2-Gene_Symbol
Genes (12): ACTR6, PHACTR2, TUBB3, ACTR10, ACTR3, ARPC2, ACTR2, TUBB2A, ACTR3B, ARPC3, ARPC1A, ARPC5

Column: genes-15-01117.nxml-Table_3-Gene_Symbol
Genes (5): MEIOB, NCOA1, FEM1A, GSC, NEDD9
